Paper: PMC9973025
Gene lists read by software from the paper's tables and supplementary files (Rummagene). Names were converted to human gene symbols, whatever the organism studied; row order is not kept.

Column: mbio.00009-23-st003.xlsx-z_scores_only_genes-GENE
Genes (524): AARS1, ABCB6, ABCD1, ABTB1, ACTR8, ADAM10, AFF1, AHDC1, ALYREF, AMBRA1, AMD1, AMFR, AMOTL1, ANAPC15, ANKRD24, ANKRD29, APLN, ARHGAP20, ARHGEF5, ARID1A, ARID4B, ARL5B, ASH2L, ATF5, ATF7IP, ATP23, ATP2A2, ATP6V0C, ATR, ATRIP, ATXN3, ATXN7L3, AURKA, AURKB, B4GALT5, BAHD1, BANP, BAP1, BCL10, BCL11B, BCOR, BIRC5, BLVRB, BRD2, BRMS1, BRPF1, BRPF3, BRSK2, BTRC, C11orf68, CARM1, CATSPER1, CCDC14, CCL28, CCNC, CCNT1, CCR5, CD300LF, CD4, CD47, CD5, CDC42SE2, CDC6, CDH11, CDK1, CDK7, CDK9, CDKN1B, CENPA, CFAP298, CFAP410, CFH, CHD4, CHMP4B, CHRM5, CHSY3, CIC, CIT, CLPX, CNOT3, CNOT7, COL20A1, COL23A1, COPS4, COPS7B, COPS8, CREBBP, CSTF1, CSTF2, CTBP1, CTDNEP1, CTDSPL2, CTRB2, CUL3, CUL4B, CXCR4, CYP1A2, CYP2D6, CYP4X1, CYRIB, CYSRT1, DACH2, DCAF5, DDA1, DDB1, DDX10, DDX21, DELE1, DENR, DHPS, DHX29, DHX33, DLGAP4, DMRTC2, DNAJC30, DNM3, DNTTIP2, DOCK5, DOLK, DOT1L, DPF2, DPY30, DPYSL5, DYRK1A, EAF1, EDC3, EFL1, EIF1, EIF2B5, EIF2S2, EIF2S3, EIF5, ELF1, ELL, ELOVL1, ELP3, ELP5, EMP3, ENY2, ERCC2, ERF, ETV6, EXOC7, EXOSC4, EZH2, FAM174B, FAR1, FBL, FBXO30, FBXW11, FBXW7, FCHO1, FOXI1, FZR1, G3BP1, GATA3, GATAD2B, GET1, GFI1, GIMAP5, GJC2, GLB1L2, GLMN, GLRX3, GMEB2, GNL3L, GOLGA7, GPATCH3, GPD1L, GPS1, GPS2, GRIP1, GSE1, GSK3B, GTF2E1, GTF2H1, GTF2H4, H2AC18, H2AC19, H3-5, H4C1, H4C14, H4C15, HBB, HDAC3, HEATR1, HEMK2, HINFP, HM13, HMG20B, HMGCR, HSF1, HSPB1, IKBIP, IKZF1, IKZF2, ING1, INO80C, IRAG2, IRAK1, IRF2, IRS4, ISG15, IWS1, JADE1, JMJD6, KANSL2, KAT2B, KAT6A, KAT6B, KAT8, KCNIP2, KCTD10, KDM1A, KDM2B, KDM3B, KDM4B, KDM5C, KEAP1, KIT, KLF12, KLF16, KLHL1, KLK13, KMT2A, KMT2D, KMT5A, KRI1, KRTAP23-1, KRTAP4-3, L3MBTL2, LAS1L, LCK, LCOR, LEAP2, LHB, MAGEB1, MAP3K1, MASTL, MAU2, MBD3, MBNL1, MBTPS2, MCM2, MECP2, MED10, MED15, MED16, MED18, MED20, MED22, MED23, MED26, MED29, MED31, MED7, MED8, MEN1, METTL5, MGAT3, MIOX, MLLT1, MOAP1, MOB4, MOGS, MSL3, MTHFD2, MTMR14, MYB, MYL10, MZF1, NAMPT, NCBP3, NCOR1, NCR1, NCSTN, NDC80, NFASC, NFKB1, NFRKB, NFS1, NFX1, NFYC, NHLRC4, NIPBL, NOC2L, NOP53, NOP9, NOTCH1, NOTCH3, NPRL2, NR5A1, NUCLEOLIN, NUDC, NUP205, OAS3, OGT, OPN4, OR11H6, OR4D2, OSBPL1A, OTUD5, PAIP2B, PAN3, PANX2, PAPSS1, PARN, PCBP2, PCDHA11, PCGF1, PDAP1, PDZD4, PELP1, PES1, PEX12, PEX7, PFDN4, PFDN6, PHF6, PHIP, PHTF2, PIH1D1, PINK1, PIP4K2B, PKM, PKNOX1, PLEKHO1, POFUT1, POGLUT1, POLD3, POLR2A, POLR2F, POU2AF2, PPM1B, PPP1R10, PPP1R12B, PPP1R8, PPP2CA, PPP3R1, PPP4C, PRMT1, PRMT5, PRMT9, PRODH2, PROSER3, PRPF31, PRR22, PRRT4, PSD, PSEN1, PSENEN, PSIP1, PSRC1, PTGFRN, PTPRG, PUF60, PUM1, PYGO2, R3HCC1L, RAD51, RAD54L2, RAD9A, RAI1, RALA, RASL10B, RB1, RBM12, RBX1, RCN2, REG1A, REXO1, RFK, RFTN1, RHBDD3, RHOG, RIF1, RING1, RIOK1, RNF17, RPL23A, RPS16, RREB1, RTEL1, RUVBL1, RUVBL2, SAMD13, SAP130, SAP18, SBDS, SCNN1B, SEC24C, SEC61B, SEPHS1, SETD1B, SETD5, SF3B1, SF3B3, SFTPA2, SH3GL3, SHISAL2A, SIN3A, SKAP1, SLC10A6, SLC13A4, SLC1A7, SLC22A10, SLC22A15, SLC25A22, SLC30A2, SLC35A2, SLC39A7, SLC52A1, SMAD6, SMARCA4, SMARCB1, SMARCC1, SMARCD2, SMCO2, SMG9, SMR3B, SMS, SMTNL2, SNAI1, SND1, SNX15, SORCS1, SP1, SP110, SP6, SPEN, SPG21, SPOP, SPRED2, SPTSSA, SPTY2D1, SRCAP, SRSF1, SS18L1, SS18L2, SSRP1, SUDS3, SUPT16H, SYMPK, SYN1, TADA2A, TADA2B, TAF2, TAF6, TAF8, TAP1, TBL1XR1, TBX21, TCEA1, TCERG1, TCHH, TEDDM1, TEX10, TGFA, TH, THOC6, TLE3, TM9SF2, TMEM115, TMEM127, TMEM151A, TMEM234, TNP2, TNPO1, TOGARAM1, TONSL, TRIP6, TRMT1L, TRNAU1AP, TRPM5, TSG101, TSNAX, TSR1, TSR3, TTF2, TYW3, UBA3, UBAP2L, UBE2A, UBE2D3, UBE2G1, UBE2M, UBE2S, UBE3D, UBQLN4, UGP2, ULK1, UPF3B, USHBP1, USP18, USP22, USP36, UTP3, VSIG2, WDR18, WDR36, WDR4, WDR5, WDR77, WDR82, XPR1, YLPM1, YY1, ZBTB1, ZBTB7A, ZC3H11A, ZC3H4, ZDHHC5, ZER1, ZMYND11, ZNF148, ZNF217, ZNF25, ZNF292, ZNF337, ZNF524, ZNF619, ZNF768, ZNF837, ZSCAN20

Column: mbio.00009-23-st003.xlsx-Lit_review_for_top_198_genes-Gene
Genes (199): ACTR8, AFF1, ALYREF, AMBRA1, ARHGEF5, ARID1A, ASH2L, ATF7IP, ATP2A2, ATP6V0C, ATXN7L3, AURKA, AURKB, BANP, BAP1, BCL11B, BCOR, BLVRB, BRD2, BRMS1, BRPF1, CARM1, CCNT1, CCR5, CD300LF, CD4, CDC42SE2, CDK9, CDKN1B, CHD4, CHMP4B, CIC, CNOT3, COL23A1, COPS4, COPS8, CREBBP, CSTF1, CTBP1, CTDNEP1, CTDSPL2, CXCR4, DDA1, DENR, DHX29, DNAJC30, DPF2, DPY30, DYRK1A, EAF1, EIF1, EIF2S2, EIF2S3, EIF5, ELL, ENY2, ERCC2, EXOC7, FBXO30, FBXW11, FBXW7, GFI1, GPS1, GPS2, GSE1, GTF2E1, GTF2H4, H4C1, HDAC3, HEMK2, HINFP, HSF1, IKZF1, IKZF2, ING1, INO80C, IWS1, KAT6A, KAT8, KCTD10, KDM3B, KEAP1, KMT2A, KMT2D, KRTAP23-1, KRTAP4-3, LCK, MASTL, MBNL1, MBTPS2, MED10, MED15, MED16, MED18, MED20, MED22, MED23, MED26, MED29, MED31, MED7, MED8, MEN1, MOB4, MTHFD2, MYB, NCBP3, NFKB1, NFRKB, NOTCH1, NPRL2, OGT, OR4D2, PAN3, PANX2, PAPSS1, PCBP2, PCGF1, PDAP1, PELP1, PFDN6, PHF6, PHIP, PHTF2, PINK1, PKNOX1, POGLUT1, POLR2A, POLR2F, PPP1R10, PPP1R8, PPP2CA, PRMT5, PSIP1, PUF60, PUM1, R3HCC1L, RAD51, RALA, RHBDD3, RHOG, RING1, RPS16, RREB1, RTEL1, RUVBL1, RUVBL2, SAP130, SAP18, SEPHS1, SF3B1, SIN3A, SKAP1, SLC22A10, SLC39A7, SMARCA4, SMARCB1, SMARCC1, SMG9, SMR3B, SMS, SNAI1, SND1, SP1, SS18L2, SUDS3, SUPT16H, SYMPK, TAF2, TAF8, TCEA1, THOC6, TLE3, TNPO1, TONSL, TRNAU1AP, TSNAX, TSR3, UBA3, UBAP2L, UBE2D3, UBE2G1, UBE2M, UBE3D, UPF3B, WDR18, WDR36, WDR4, WDR77, WDR82, XPR1, YY1, ZBTB1, ZBTB7A, ZC3H4, ZDHHC5, ZER1, ZNF217, ZNF292
